Paper: PMC7477820
Source: Rummagene, which extracts columns of genes from supplementary tables. Genes are given as human symbols even where the study used another organism, and not in the table's order.

Column: v1.xml-Table_2-Locus
Genes (11): COL4A2, FOXF2, ZFHX3, PITX2, CDK6, HDAC9, TSPAN2, SH3PXD2A, MMP12, ANK2, EDNRA
